Paper: PMC4053081
Source: Rummagene, which extracts columns of genes from supplementary tables. Genes are given as human symbols even where the study used another organism, and not in the table's order.

Column: BMRI2014-278956.nxml--Network_rank
Caption: The top 5 significant subnetworks are summarized in **Table 1**  Top five ranked survival related subnetworks1XCL1VCANCCL21CCL19FBLN22LOXDPTBAT3ELNASS13BSGMMP1SLC16A1TIMP1CAV1TNFRSF1BCSNK2A2GNAI2MAPK34CCL205SCP2ACOX1
Genes (22): ACOX1, ASS1, BAG6, BSG, CAV1, CCL19, CCL20, CCL21, CSNK2A2, DPT, ELN, FBLN2, GNAI2, LOX, MAPK3, MMP1, SCP2, SLC16A1, TIMP1, TNFRSF1B, VCAN, XCL1
